Paper: PMC11234410
Source: Rummagene, which extracts columns of genes from supplementary tables. Genes are given as human symbols even where the study used another organism, and not in the table's order.

Column: ADVS-11-2306770-s004.pdf-6-TMEM176B
Genes (15): ALDH1A1, ANXA2, GPX3, IRX2, KRT18, KRT19, KRT7, PCSK2, PMEPA1, RGS4, S100A11, SDC4, SERINC2, SERPING1, TACSTD2

Column: ADVS-11-2306770-s004.pdf-7-names
Genes (18): AQP3, ARX, CPA1, CPA2, CTRB1, CTRB2, ETV1, ID2, MEIS2, PEG10, PLA2G1B, PPY, PRSS1, REG1A, SCG2, SERTM1, SPINK1, STMN2

Column: ADVS-11-2306770-s004.pdf-9-LEPR
Genes (16): ACVRL1, AQP3, CD93, DHRS2, ENG, ESAM, FLT1, GABRB3, HHEX, PCP4, PECAM1, PLVAP, PODXL, PXDN, RGS2, SPARC

Column: ADVS-11-2306770-s004.pdf-10-Unintegrated_data
Genes (15): ACP5, CAPG, CD68, CD74, CPA3, CTSB, CTSD, FCER1G, GATA2, LAPTM5, RGS1, SRGN, TMSB4X, TPSB2, TYROBP

Column: ADVS-11-2306770-s004.pdf-12-CAPG
Genes (17): ACSL1, BTK, CD74, CLU, FGF14, FRZB, GHRL, GPR183, HCK, HEPACAM2, IFI30, ITGB2, MDFIC, PIK3R5, S100A6, SERPINA1, SPTSSB

Column: ADVS-11-2306770-s004.pdf-13-Unintegrated_data
Genes (16): BGN, C11orf96, CD9, COL6A1, COL6A2, CRYAB, DKK3, IGFBP4, PDGFRB, PDLIM4, PLAUR, PMEPA1, PMP22, S100A6, SPARC, TIMP3
